Source: Rummagene, which extracts columns of genes from supplementary tables. Genes are given as human symbols even where the study used another organism, and not in the table's order.

Genes (5): CD14, CD19, CD4, CD8A, NCAM1
Column: supp_ddt645_ddt645supp.pdf-1-Specificity; supp_ddt645_ddt645supp.doc-1-Specificity
Caption: Supplementary Data

Genes (5): ABCD1, ABCD2, ABCD3, GAPDH, HPRT1
Column: supp_ddt645_ddt645supp.pdf-2-Gene; supp_ddt645_ddt645supp.doc-2-Gene
Caption: Supplementary Data

Paper: PMC3990157
